Paper: PMC12179620
Gene lists read by software from the paper's tables and supplementary files (Rummagene). Names were converted to human gene symbols, whatever the organism studied; row order is not kept.

Column: mmc1.docx-14-Gene_names
Genes (98): B3GNT2 ETFA DBI PRDX6 CA2 CADM1 XPNPEP2 HNMT COL3A1 FBN1 NTN4 PTGR1 GNG12 PRDX2 ACE ALDH1A1 DNASE1 COL12A1 F13B PSAP PPIA EPCAM GPT FURIN FREM2 CFI IL1RAP ITGB2 BTD CRIP1 C8G BHMT IGFBP1 APOM CHMP2B APOA2 ENO1 SLC38A10 CLN5 CTSB APOH LTF CZIB IGFBP7 HRG C8B C5orf15 ARL8B S100A13 SIAE CFD SH3BGRL SOD1 CORO1A PKM FBP2 SFN GSTO1 DPT CD5L BPGM TF TGM1 SERPINA7 SERPINA6 MUC1 C8A CALB1 LGALS3BP COL5A1 F10 FASN SNCG LIFR PTMA GPX3 COL15A1 FABP3 KLKB1 CA4 VCAM1 PRNP BASP1 SERPINC1 THY1 PPT2 AZGP1 ACYP2 CBR1 NAGPA COL1A2 GLO1 LDHB INPP5D F9 JCHAIN ARHGDIA CA1

Column: mmc1.docx-16-Protein
Genes (5): ENO1 BPGM FBP2 GPX3 GSTO1
